Paper: PMC12466980
Source: Rummagene, which extracts columns of genes from supplementary tables. Genes are given as human symbols even where the study used another organism, and not in the table's order.

Column: biomimetics-10-00572.nxml-Table_1-Index
Genes (8): F10 F3 ATP5PF F2 F9 F5 F7 F8
